Paper: PMC8559621
Source: Rummagene, which extracts columns of genes from supplementary tables. Genes are given as human symbols even where the study used another organism, and not in the table's order.

Column: supp_mcs.a006093_Supplemental_Material.docx-0-Gene
Caption: Supplemental Material
Genes (8): PRDM1, CDC50A, IRF1, PLCG2, ROS1, NTRK1, DUSP9, NOTCH1

Column: supp_mcs.a006093_Supplemental_Material.docx-1-Gene
Caption: Supplemental Material
Genes (74): TNFAIP3, EXT2, EP300, BCR, PDGFB, SUFU, ATP2B3, CARS1, MYH9, CDC50A, EIF4A2, MCAM, RPL35A, LMO1, AHCTF1, ATRX, ROS1, ANG, SBDS, SMARCB1, UGT2B11, NTRK1, MRTFA, BMPR1A, WT1, HRAS, MYOD1, NFKB2, LILRB1, FAS, IGL, DDX5, CLTCL1, PNRC1, MCL1, HCAR3, EWSR1, GON4L, PLK2, NUTM2A, NT5C2, SIGLEC10, KHDC4, PLCG2, AQR, VTI1A, FOXP1, FANCF, SEPTIN5, PTEN, FNBP4, SPARC, DND1, CREB3L1, CALM1, IRF2BP2, IRF1, PRDM1, CHD7, NBPF9, SHTN1, NF2, SPEN, TLX1, NUP98, PNN, GPR32, SPECC1L, LMO2, TCF7L2, EIF5, FGFR2, PATZ1, ATP6V1G1

Column: supp_mcs.a006093_Supplemental_Material.docx-5-
Caption: Supplemental Material
Genes (42): DYRK1A, RAB11FIP3, PCDHGA6, MALRD1, FBXO25, ZNF267, PCDHGA5, PCDHGB2, GALR1, B4GALT1, PCDHGA3, NRP1, SIDT2, HACL1, SMG1, PCDHGA4, TGM3, CACNA1B, ELN, ZNF676, YY1AP1, PCDHGA2, SSC5D, AGAP6, PCDHGB1, ESCO1, NAIP, AKR1E2, CSNK1E, EWSR1, TTC3, AJAP1, DPP6, YY1, SAMD5, NPEPPS, GBP7, NKD2, PPP1R21, KLHL5, CFAP44, SERF1A

Column: supp_mcs.a006093_Supplemental_Material.docx-5-1
Caption: Supplemental Material
Genes (41): ZNF814, HIPK3, DDAH1, PLXDC2, GBP4, STON1, ZNF532, PCDHGB7, CD86, NAV1, TBC1D3, SIPA1L2, PCDHGA8, MRPS18A, CAPN15, TAGLN, ROCK1, TNKS, DDX3X, NPIPB5, COLQ, PCDHGA12, PCDHGC5, ACTR3B, PCDHGC3, SMN1, CHST11, SASH1, PCDHGA9, KRABD5, SIRPB1, OCLN, PCDHGC4, PARD3, PCDHGA11, PCDHGB6, PCDHGB5, CREB3L1, PCDHGA10, ASH1L, BCL11A

Column: supp_mcs.a006093_Supplemental_Material.docx-6-
Caption: Supplemental Material
Genes (49): PCDHGA3, YY1AP1, GEN1, PPP1R21, MTG1, SALL3, DMD, HACL1, PCDHGB2, ZFYVE16, ICOSLG, YY1, PDCD6IP, CACNA1B, NAIP, EWSR1, CBX4, PCDHGA4, SIDT2, GALR1, AJAP1, BMP2, SKA3, PCDHA5, KLHL5, UNC13C, MANBAL, PCDHGA6, DDX17, SPATA13, IFT88, SMG1, NPEPPS, TOMM40, SFT2D1, B4GALT1, DPP6, ZMYM5, FBXO25, FNBP4, PRKAA1, SAMD5, LEPROT, KDM6B, R3HDM1, CHSY1, ZNF416, ZNF28, SKAP2

Column: supp_mcs.a006093_Supplemental_Material.docx-6-1
Caption: Supplemental Material
Genes (54): SPATA13, PCDHGB5, BCL11A, SASH1, ZNF550, SMG1, ASH1L, HERC2, NSD3, DDX10, NFATC1, STON1, ZNF468, AJAP1, TTC33, KDM6B, MDN1, MRPS18A, FAM151B, FOXD2, RPS6KA2, PCDHGA9, PCDHGC3, PCDHGA10, PCDHGA11, COLQ, PCDHGC4, LEPR, TAGLN, KDM2A, SRC, TBC1D3, CREB3L1, PCDHGB7, CHST11, BAG6, ACTR3B, OLFM1, PCDHA13, NAV1, PCDHGA12, PCDHAC2, SCART1, PLD1, OCLN, PCDHGC5, PCDHGB6, PCDHAC1, PDP1, DMD, PCDHGA8, ALG13, PSPC1, NPIPB5

Column: MCS006093Woo.nxml--Gene_of_analyses
Caption: 45-fold overexpressed in the lung metastasis and 85-fold overexpressed in the primary kidney tumor (**Table 4**)  NOTCH1 target gene expression levels reported as transcripts per million (TPM)HEY2HES1CCND1GATA3MYCPIK3R1PIK3R2AKT1MTORBCL2TCF3NOTCH3EP300
Genes (32): SEPTIN5, NTRK1, PDGFB, IRF1, HRAS, EWSR1, NF2, MYH9, SPARC, MYOD1, MRTFA, NUP98, GON4L, PLCG2, EP300, PRDM1, SIGLEC10, ROS1, IGL, CDC50A, PATZ1, WT1, BCR, CREB3L1, LMO2, LMO1, NOTCH1, FANCF, HCAR3, EXT2, CARS1, CD24
